Paper: PMC5797088 (part 1 of 2)
Source: Rummagene, which extracts columns of genes from supplementary tables. Genes are given as human symbols even where the study used another organism, and not in the table's order.

Column: 41598_2018_20727_MOESM3_ESM.xls-Coding_proteins_UP_in_oocytes-Supplementary_Table_S1_List_of_the_2_421_protein-coding_genes_upregulated_in_MII_oocytes
Caption: Dataset 1
Genes (2379): A1CF, A2ML1, ABCA12, ABCA4, ABCB4, ABCC12, ABCC6, ABCD4, ABCG5, ABCG8, ABHD12B, ABHD3, ABI3BP, ABLIM2, ABTB3, ACCSL, ACKR4, ACTL7B, ACTL8, ACTN3, ACVR1C, ACVR2A, ACVR2B, ADAD1, ADAD2, ADAM8, ADAMTS18, ADAMTS19, ADAMTSL1, ADAMTSL3, ADARB2, ADAT1, ADCY5, ADD2, ADD3, ADGB, ADGRG2, ADGRG6, ADGRG7, ADO, ADRA2B, ADTRP, AFAP1L2, AFG2A, AGBL4, AGK, AGMO, AGR2, AIMP2, AIPL1, AJAP1, AK5, AK9, AKAP1, AKAP6, AKIP1, AKIRIN2, AKR1C3, AKT3, AKTIP, ALAS1, ALDH1A2, ALK, ALKBH1, ALKBH2, ALOX15, ALOXE3, ALPG, AMBP, AMOT, AMPH, AMTN, ANAPC10, ANAPC11, ANGPTL5, ANK3, ANKFN1, ANKRD10, ANKRD30A, ANKRD31, ANKRD33B, ANKRD34C, ANKRD37, ANKRD45, ANKRD46, ANKRD7, ANKS1B, ANKS4B, ANLN, ANO1, ANO3, ANO4, ANXA7, AOAH, AP1M2, AP3M2, APIP, ARFGEF3, ARHGAP11A, ARHGAP15, ARHGAP19, ARHGAP26, ARHGAP29, ARHGAP40, ARHGAP45, ARHGAP8, ARHGEF16, ARHGEF26, ARHGEF33, ARID4A, ARL13B, ARL4D, ARMC1, ARMC2, ARMC9, ARPP21, ART5, ARV1, ARX, ASAH2, ASAH2B, ASAP2, ASB2, ASB8, ASF1A, ASF1B, ASGR2, ASIC2, ASPM, ASTL, ASXL3, ASZ1, ATAD3C, ATAD5, ATG10, ATG4C, ATOSA, ATP10B, ATP13A5, ATP2B2, ATP2C2, ATP5MGL, ATP6V0A4, ATXN2, AUNIP, AURKA, AURKB, AURKC, AZIN2, B3GNT2, B4GALT6, BAALC, BACH1, BACH2, BAIAP2, BANK1, BANP, BARD1, BARHL2, BARX2, BATF2, BAZ1A, BBS4, BBS9, BCL11B, BCL2L10, BCLAF3, BCO1, BEAN1, BFSP2, BHLHE22, BICC1, BICDL1, BLCAP, BLK, BLM, BLNK, BMP15, BMP6, BMP7, BNC1, BNIP1, BOD1, BPGM, BRCA1, BRCA2, BRDT, BRI3, BRI3BP, BRINP1, BRIP1, BRME1, BRPF1, BTBD10, BTBD8, BTG4, BTNL3, BUB1B, BUD13, C10orf120, C10orf90, C11orf16, C12orf42, C12orf56, C15orf61, C16orf46, C18orf63, C19orf38, C19orf44, C19orf67, C1orf146, C1orf210, C1orf226, C1orf53, C22orf42, C2orf15, C3orf38, C3orf49, C3orf80, C4orf50, C4orf51, C5orf34, C5orf47, C6orf136, C6orf52, C7orf33, C8orf34, C9orf40, CA10, CA5A, CA6, CABYR, CACNA1A, CACNA1D, CACNA2D3, CACNB2, CACNG5, CACNG7, CACNG8, CADPS, CALB1, CALCR, CALHM4, CALML4, CALN1, CAMK2A, CAMK2G, CAMLG, CAMSAP1, CAPN13, CATSPERD, CAVIN2, CBFA2T3, CBLN4, CBX1, CBX2, CBY2, CCDC121, CCDC126, CCDC141, CCDC146, CCDC148, CCDC15, CCDC150, CCDC160, CCDC170, CCDC171, CCDC177, CCDC178, CCDC181, CCDC187, CCDC25, CCDC27, CCDC34, CCDC42, CCDC59, CCDC60, CCDC77, CCDC88C, CCK, CCM2L, CCNA2, CCNB1, CCNB2, CCNB3, CCNE1, CCNE2, CCNI2, CCNO, CCNP, CCNYL1, CCP110, CCR3, CCSAP, CCSER1, CCZ1, CCZ1B, CD163L1, CD36, CD38, CD82, CD83, CDA, CDC20, CDC20B, CDC25A, CDC25B, CDC25C, CDC37L1, CDC45, CDC6, CDCA2, CDCA3, CDCA5, CDCA8, CDH1, CDH17, CDH18, CDH3, CDH8, CDK15, CDK2AP2, CDK5R2, CDK7, CDK8, CDKL4, CDNF, CDR2, CDS1, CDT1, CELA1, CELA3A, CELSR1, CENPA, CENPE, CENPH, CENPK, CENPL, CENPM, CENPP, CENPQ, CENPS, CENPU, CENPW, CEP128, CEP152, CEP295, CEP295NL, CEP43, CEP76, CEP78, CEP85, CERKL, CERS3, CETN3, CFAP161, CFAP184, CFAP206, CFAP210, CFAP251, CFAP298, CFAP299, CFAP47, CFAP52, CFAP53, CFAP54, CFAP58, CFAP61, CFAP65, CFAP73, CFAP74, CFAP77, CFAP92, CFAP95, CFAP96, CFTR, CGA, CGAS, CGN, CGREF1, CHAF1A, CHAF1B, CHD7, CHEK1, CHEK2, CHIC1, CHRDL1, CHRFAM7A, CHRNA3, CHRNA7, CHST13, CHST4, CIAPIN1, CIART, CIDEC, CIP2A, CIROZ, CIRSR, CISD1, CISH, CIT, CKAP2, CKAP2L, CKMT2, CKS1B, CLCN5, CLDN10, CLDN18, CLEC10A, CLEC3A, CLEC4C, CLIP4, CLMB, CLMN, CLOCK, CLPS, CLPTM1L, CLSPN, CLTRN, CLUL1, CMTM4, CMTM8, CNBD1, CNDP1, CNGA1, CNGB3, CNKSR2, CNN1, CNNM1, CNOT11, CNOT2, CNOT6L, CNRIP1, CNTN4, CNTN5, CNTNAP2, CNTNAP4, CNTRL, COA1, COCH, COG5, COL12A1, COL22A1, COL28A1, COL6A5, COL6A6, COMMD10, COMMD6, COPRS, COX4I2, COX6C, COX8C, COXFA4L3, CPA1, CPA2, CPA6, CPAP, CPEB1, CPEB3, CPED1, CPLX4, CPNE6, CPNE9, CPS1, CPSF4L, CPXM2, CR1L, CR2, CRABP1, CRB3, CREB5, CRIPTO, CRISPLD1, CRLS1, CRMP1, CRPPA, CRY1, CRYBG2, CRYM, CRYZ, CSF1R, CSMD1, CSRP2, CSRP3, CSTF1, CSTF2, CTCFL, CTDSPL, CTNNA2, CTNNA3, CTNND2, CTRB1, CTRB2, CTSV, CTTNBP2, CUL1, CUL5, CUTC, CUX2, CWC25, CXXC4, CYP24A1, CYP2C18, CYP2S1, CYP46A1, CYP4B1, CYP4X1, CYP7B1, CYSTM1, DAAM1, DAAM2, DAB1, DAND5, DAPP1, DAW1, DAZL, DBF4, DCAF4L1, DCAF4L2, DCC, DCDC2, DCDC2C, DCHS2, DCLK2, DCLRE1A, DCLRE1B, DCP1A, DCP2, DCT, DCUN1D5, DCX, DDIAS, DDX10, DDX25, DDX4, DDX43, DDX54, DDX59, DEGS2, DENND11, DEPDC1B, DEPDC4, DEPDC7, DERL3, DET1, DGKB, DGKI, DIRAS2, DKK2, DLG2, DLG3, DLGAP2, DLGAP5, DLL3, DLX6, DMBT1, DMRT1, DMRT2, DMRTA1, DMRTB1, DMRTC2, DNA2, DNAAF11, DNAAF4, DNAH10, DNAH11, DNAH12, DNAH17, DNAH3, DNAH5, DNAH7, DNAH9, DNAI1, DNAI3, DNAI7, DNAJA1, DNAJB13, DNAJC15, DNAJC5G, DNAJC9, DNAL4, DNMT1, DNMT3B, DOC2B, DOP1A, DPEP1, DPF1, DPF2, DPF3, DPP6, DPPA3, DPPA5, DPRX, DPY30, DPYSL5, DRAXIN, DRC10, DRC11, DRC7, DSCAM, DSCAML1, DSCC1, DSN1, DTL, DTNB, DTNBP1, DTX2, DUS4L, DUSP10, DUSP18, DUSP19, DUSP29, DUSP7, DYNAP, DYNC2H1, DYNLRB2, DYNLT2B, DYNLT4, DZIP1, E2F1, E2F8, EBAG9, EBF1, EBF2, EBF3, EBLN1, ECRG4, ECSCR, ECT2, EDA, EDAR, EDN1, EEPD1, EFCAB10, EFCAB11, EFCAB5, EFCAB6, EFCAB7, EFHC2, EFHD1, EFNA5, EGF, EGFL6, EID3, EIF2A, EIF4E1B, EIF5B, EIPR1, ELANE, ELAVL2, ELFN2, ELK3, ELMO1, ELMOD1, ELOVL2, ELOVL3, ELOVL4, EMC8, EML1, EML6, EMX1, EN2, ENHO, ENPP2, ENTHD1, ENTREP1, ENY2, EOMES, EPAS1, EPB41L5, EPCAM, EPHA10, EPHA8, EPN1, EPSTI1, ERBB4, ERC2, ERCC6, ERCC6L, ERFE, ERG, ERI1, ERICH5, ERLN, ERO1B, ERVFRD-1, ERVW-1, ESCO2, ESF1, ESPL1, ESR2, ESRP1, ETFA, ETNPPL, ETV5, EVA1A, EXD1, EXO1, EXO5, EXOSC3, EXOSC7, EXOSC9, EYA1, EYA2, EZHIP, F11, F2, F9, FAAP24, FAM110A, FAM111B, FAM117A, FAM124B, FAM135B, FAM13A, FAM149A, FAM149B1, FAM151B, FAM167A, FAM169A, FAM174B, FAM178B, FAM180A, FAM181B, FAM220A, FAM222B, FAM227A, FAM228A, FAM24B, FAM3B, FAM76A, FAM81A, FAM81B, FAM9B, FAM9C, FANCD2, FANCM, FAT2, FAXC, FBLN7, FBN3, FBP2, FBXL13, FBXL16, FBXL22, FBXO15, FBXO16, FBXO27, FBXO30, FBXO43, FBXO45, FBXO47, FBXO5, FBXW12, FCHO1, FER1L6, FEZ2, FEZF2, FFAR4, FGD5, FGD6, FGF14, FGF9, FGFR2, FHIP1A, FHL5, FIGLA, FIGNL1, FKBP6, FLYWCH2, FMN1, FMN2, FMO2, FMO3, FNTB, FOLR1, FOXE1, FOXF2, FOXI3, FOXN4, FOXQ1, FOXR1, FRAT2, FRMD3, FRMPD4, FSAF1, FSIP2, FSTL5, FTCD, FTHL17, FTL, FTMT, FYB2, FYN, FZD3, GAB1, GABBR2, GABRG3, GABRP, GABRR3, GAD1, GADL1, GAL3ST1, GALNT13, GALNT14, GALNT5, GALNTL5, GALNTL6, GAS2L3, GATA3, GBP6, GBX1, GC, GCA, GCH1, GCHFR, GCNT3, GDA, GDAP1, GDF9, GDPD4, GEMIN5, GFRA1, GFRA2, GFRA3, GFY, GGACT, GGNBP2, GGT6, GHRHR, GINS1, GINS2, GINS3, GJC1, GKAP1, GLB1L, GLCCI1, GLIS3, GLRA2, GLS2, GLT1D1, GLYATL1, GLYATL3, GMCL1, GML, GMNN, GNA11, GNA14, GNAT2, GNB3, GNG2, GNPDA2, GNPTG, GOLGA6B, GOLGA8F, GOLGA8G, GOLGA8H, GOLT1A, GPAT2, GPATCH1, GPC3, GPC5, GPHA2, GPLD1, GPM6A, GPR119, GPR137B, GPR143, GPR158, GPR160, GPR18, GPR19, GPR22, GPR3, GPR37, GPR39, GPR78, GPRC6A, GRAMD2A, GRAP2, GRB7, GRHL1, GRHL2, GRHL3, GRIA1, GRIK4, GRIN2B, GRK1, GRK7, GRM4, GRM5, GRM7, GRM8, GRTP1, GSC, GSDME, GTF2B, GTSE1, GTSF1, GTSF1L, GUCY1A1, GUCY2C, GYG1, H1-1, H1-4, H1-8, H2AC1, H2AC12, H3-3B, H3C1, H3C8, H4C1, H4C2, HABP2, HAP1, HAS3, HASPIN, HAUS4, HAUS8, HBQ1, HDAC9, HDGFL1, HELLS, HENMT1, HEPHL1, HES6, HESX1, HHAT, HHEX, HHLA1, HHLA2, HIC2, HIGD1C, HINT1, HIPK4, HIRIP3, HJURP, HMGB2, HMGB3, HMGXB4, HMMR, HNF1A, HOMER2, HOOK1, HOXA1, HOXA2, HOXA4, HOXA7, HOXB7, HOXD1, HOXD8, HPF1, HPSE2, HRG, HRH2, HROB, HS6ST3, HSF2BP, HSF5, HSPA1A, HSPA1L, HSPA4L, HSPBAP1, HTR2A, HTR2C, HTR3C, HTR4, HTR5A, HYAL4, HYDIN, HYLS1, ICA1, IER3IP1, IFNB1, IFNW1, IFT25, IFTAP, IGDCC3, IGF2BP3, IGFLR1, IGSF10, IGSF9, IL12B, IL17B, IL17C, IL17RD, IL1RAPL1, IL1RAPL2, IL23A, IL23R, IL2RA, IL31, IL34, IL4, IL40, IL5RA, IL9, ILDR2, IMMP1L, IMPG1, INA, ING3, INPP4B, INPP5E, INPP5F, INSC, INSL6, INTS8, IPO8, IQCB1, IQCH, IQCJ, IQGAP2, IQUB, IRAG1, IRAG2, IRAK1BP1, IRAK2, IRF6, IRF8, IRGM, IRX4, ISL1, ISOC1, ITGA4, ITGA8, ITGAE, ITGBL1, ITIH2, ITPR3, ITPRID1, IWS1, IZUMO1R, IZUMO2, JAG1, JAKMIP1, JAKMIP3, JARID2, JHY, JMY, JPH1, JPH2, JPH3, KALRN, KASH5, KATNA1, KATNAL1, KBTBD7, KBTBD8, KCNA2, KCNA7, KCNB2, KCNE2, KCNE4, KCNG4, KCNH1, KCNH5, KCNH7, KCNH8, KCNIP4, KCNJ12, KCNJ6, KCNK16, KCNK18, KCNK5, KCNK9, KCNN2, KCNQ2, KCNQ3, KCNV2, KCTD16, KCTD5, KDF1, KDM1B, KDM4D, KHDC3L, KHDRBS3, KIAA0319, KIAA1549L, KIAA1671, KIAA2012, KIF14, KIF15, KIF18A, KIF19, KIF20A, KIF20B, KIF23, KIF26B, KIF2C, KIF3A, KIF4A, KIF4B, KIF6, KIFC3, KIT, KLF11, KLF14, KLHDC7A, KLHDC9, KLHL1, KLHL18, KLHL20, KLHL26, KLHL32, KLHL7, KLRG1, KMT2C, KNCN, KNL1, KNSTRN, KPNA7, KRT16, KRT23, KRT36, KRTAP10-1, KRTAP10-3, KRTAP19-8, KSR2, LAD1, LAGE3, LAMB4, LAMP3, LARP7, LBX1, LCA5L, LDHAL6A, LDHC, LEF1, LEO1, LGI2, LGMN, LHFPL3, LHX1, LHX2, LHX5, LHX8, LHX9, LIMA1, LIN28A, LIN28B, LIN52, LIN9, LINC02210-CRHR1, LINGO1, LIX1, LLGL2, LMBRD1, LMO1, LMO3, LMO7, LMOD2, LMOD3, LMX1B, LOXHD1, LOXL1, LPAR1, LRATD2, LRCH1, LRP1B, LRP2, LRP6, LRRC17, LRRC3B, LRRC4, LRRC49, LRRC4C, LRRC7, LRRIQ1, LRRK1, LRRN4, LRRTM4, LSM11, LUZP2, LY6K, LYAR, LYPD1, LYPD4, LYPD6, LYPD6B, LYPLAL1, M1AP, MAB21L2, MACC1, MAD2L1, MAEL, MAFA, MAGEB1, MAGEB16, MAGOH, MAJIN, MAK, MAL2, MALRD1, MAN1C1, MAP1LC3C, MAP2K1, MAP2K6, MAP3K7CL, MAP4K1, MAP7D2, MAP9, MAPK4, MAPT, MARCHF1, MARCHF11, MARCHF4, MAS1, MAST4, MASTL, MB21D2, MBD4, MBIP, MBL2, MBP, MCM10, MCM2, MCM3, MCM9, MCOLN2, MCTP1, MCTP2, MDGA2, MDH1B, MED10, MED11, MED12L, MED20, MED21, MED27, MED30, MEGF11, MEI1, MEI4, MEIKIN, MEIOSIN, MELK, MESP1, MEST, METTL21A, METTL25, METTL9, MFAP3L, MGAM2, MGAT5B, MGST2, MIA2, MID1, MIOX, MIS18A, MISO1, MISP3, MITD1, MITF, MIXL1, MLLT11, MMAA, MMP26, MMS22L, MND1, MNS1, MOS, MPP2, MPP4, MPP7, MPPED1, MPZL3, MRC1, MRE11, MRGPRF, MROH2A, MRPL18, MRPL44, MRPS31, MRPS9, MSH2, MSH3, MSRA, MSX1, MSX2, MT1G, MT1H, MT1HL1, MTERF3, MTF2, MTFR2, MTMR3, MTPAP, MTRES1, MTRFR, MTUS1, MTUS2, MUC13, MUC16, MUC17, MUC3A, MUC5AC, MUSK, MXD1, MYBPC1, MYBPC2, MYF6, MYH13, MYH14, MYH15, MYH4, MYH7, MYH8, MYLIP, MYLK, MYO1H, MYO3A, MYO3B, MYOC, MYOCD, MYOM2, MYT1, MYT1L, MYZAP, NAA11, NAA35, NAE1, NAGPA, NALCN, NANOS1, NAP1L1, NARS2, NASP, NAT2, NAV3, NCAPH, NCKAP5, NDC80, NDE1, NDUFA6, NDUFAB1, NEB, NECAP2, NEDD1, NEDD4L, NEFL, NEFM, NEIL3, NEK1, NEK2, NEK5, NELL1, NEUROG1, NFATC1, NFKBIA, NFRKB, NFU1, NFXL1, NGB, NGDN, NHSL1, NKAIN2, NKD1, NKD2, NKX1-2, NKX3-1, NLGN1, NLRP11, NLRP12, NLRP13, NLRP14, NLRP2, NLRP4, NLRP5, NLRP7, NLRP8, NLRP9, NME7, NMNAT3, NOAZFP, NOC3L, NODAL, NOL4, NOP10, NOS1AP, NPAS3, NPAT, NPC1, NPFFR2, NPL, NPM2, NPM3, NPSR1, NR2E1, NR3C2, NR6A1, NRAP, NRG1, NRG3, NRG4, NRXN1, NSD2, NSL1, NSMCE2, NSMCE4A, NTHL1, NTM, NTN1, NTRK2, NTRK3, NUDCD1, NUDCD2, NUDT11, NUDT7, NUF2, NUFIP1, NUP107, NUP133, NUP35, NUP37, NUSAP1, NWD2, NXPH1, NYAP2, OARD1, OAT, OBI1, OCA2, OCM, OCM2, ODAD4, ODC1, OFD1, OIP5, OLFM4, OLFML1, OLIG1, ONECUT1, OOEP, OOSP2, OPALIN, OPCML, OPRM1, OR14C36, OR1E1, OR1E2, OR1N1, OR2AG2, OR2AJ1, OR2D2, OR2L13, OR2M3, OR2M7, OR2T10, OR2T4, OR2V1, OR3A1, OR4D10, OR51B6, OR51E1, OR51I2, OR52D1, OR52E6, OR52K2, OR5A1, OR5P3, OR6A2, OR7D4, OR7E24, OR8G1, OR8G5, OR9Q1, ORC1, ORC5, ORC6, OSBPL10, OSBPL3, OSR2, OTOA, OTOGL, OTUD3, OTUD7A, OTX2, OVCH1, OVCH2, OXT, P2RX5, PABPN1L, PACC1, PADI6, PAG1, PAGE4, PAIP1, PAK1IP1, PALB2, PAPSS1, PARD6G, PARL, PARP12, PARP16, PARPBP, PARS2, PARVG, PASK, PATJ, PATL2, PAX9, PAXIP1, PBK, PCARE, PCBP1, PCDH11X, PCDH11Y, PCDH15, PCDHAC1, PCDHB1, PCGF1, PCGF6, PCID2, PCLO, PCNA, PCP4L1, PCSK2, PDCD2L, PDCD5, PDCL, PDCL3, PDE1A, PDE1C, PDE3A, PDE6C, PDE7A, PDE8B, PDE9A, PDGFRL, PDPN, PDZK1, PEBP4, PECR, PER2, PEX12, PEX3, PGA3, PGCKA1, PGPEP1L, PHACTR3, PHF13, PHF14, PHF7, PHOSPHO2, PIERCE2, PITHD1, PIWIL1, PIWIL2, PIWIL3, PKD1L3, PKHD1, PKHD1L1, PKMYT1, PLA2G12B, PLA2G4C, PLA2G4F, PLAC1, PLAG1, PLCE1, PLCG2, PLCH1, PLCH2, PLCZ1, PLD5, PLEKHB1, PLG, PLIN5, PLK1, PLK3, PLPP4, PLPPR1, PLSCR2, PLXDC1, PLXNA4, PMS1, PNLDC1, PNLIPRP1, PNPLA4, POC5, POFUT3, POLB, POLD3, POLE2, POLG2, POLQ, POLR1D, POLR1F, POLR1H, POLR2J, POLR2M, POLR3G, POLR3GL, POMZP3, PON1, PON3, POTEG, POU2AF2, POU2F1, POU3F2, POU4F1, POU5F1, POU5F1B, POU6F2, PPEF1, PPFIA1, PPFIA2, PPFIBP2, PPIH, PPP1R12A, PPP1R14C, PPP1R35, PPP1R3C, PPP1R3D, PPP2R2B, PPP2R2C, PPP2R5C, PPP4R4, PPT2, PPWD1, PPY, PRAP1, PRC1, PRDM10, PRELID2, PREX1, PRG3, PRIM2, PRKCG, PRKCQ, PRKG1, PRKG2, PRL, PRLH, PRLHR, PROSER1, PROSER2, PRPF40A, PRR15, PRR16, PRR32, PRR5L, PRSS2, PRSS21, PRSS33, PRTG, PSMA2, PSMA3, PSMA5, PSMA7, PSMA8, PSMG1, PSORS1C2, PSRC1, PSTPIP1, PTF1A, PTGDR2, PTGES3, PTH1R, PTH2R, PTN, PTPN2, PTPN3, PTPRR, PTTG1, PTTG2, PWP1, PXK, QDPR, RAB25, RAB27B, RAB3A, RAC2, RAD51, RAD51AP1, RAD54B, RAD9B, RADIL, RAE1, RAG2, RAI14, RALYL, RAMAC, RARB, RASA3, RASEF, RASGRF1, RASGRF2, RASGRP1, RASGRP3, RASL10A, RASSF5, RAX2, RBBP7, RBFOX3, RBM11, RBM38, RBM44, RBM46, RBM4B, RBMX2, RBPMS, RBPMS2, RCBTB2, RDH10, RDH12, REC114, REDIC1, RELL1, RELN, RERG, RERGL, RESP18, REV1, REXO2, RFESD, RFFL, RFPL2, RFPL3, RFPL4A, RFX4, RGMA, RGS16, RGS2, RGS22, RGS6, RHEBL1, RHPN2, RIBC1, RIBC2, RIIAD1, RIMBP2, RIMKLA, RIOK1, RIOK2, RIOX2, RIPOR2, RIPOR3, RIT2, RLIG1, RLN1, RMC1, RMI1, RND1, RNF114, RNF125, RNF135, RNF138, RNF144B, RNF148, RNF157, RNF17, RNF20, RNF212, RNF34, RNF38, ROPN1L, ROS1, RPA1, RPA3, RPA4, RPH3A, RPIA, RPL26L1, RPL29, RPL36, RPS13, RPS6KA5, RPS6KL1, RRM2, RS1, RSPH1, RSPH10B, RSPH10B2, RSPH4A, RSPO2, RTKN2, RTN4IP1, RTN4R, RTP1, RTRAF, RTTN, RUMY1, RUMY2, RUMY3, RUMY4, RUNDC3B, RUNX1T1, RYR1, S100Z, SAA1, SACK1E, SACK1F, SACM1L, SALL3, SALL4, SAMD1, SAMD12, SAP30, SASS6, SAV1, SAXO1, SAXO6, SAYSD1, SBK3, SCAND3, SCAPER, SCARA5, SCEL, SCGB2B2, SCGB3A2, SCIN, SCN1A, SCN8A, SDCCAG8, SDR42E1, SDS, SEC14L6, SEC22A, SEMA3D, SEMA3E, SENP8, SEPHS1, SERHL2, SERPINB5, SERPINF1, SERPINI2, SESTD1, SF3A3, SF3B6, SFMBT1, SGCZ, SGO1, SGO2, SH2D4A, SH2D4B, SH3BGRL2, SH3GL2, SH3GL3, SH3KBP1, SH3TC2, SHD, SHISA8, SHISA9, SHLD1, SHOC1, SIAH1, SIAH3, SIGLEC10, SIN3A, SIVA1, SIX1, SIX4, SKA1, SKA3, SKAP2, SKOR1, SKP1, SKP2, SLBP, SLC12A5, SLC13A4, SLC14A1, SLC14A2, SLC16A10, SLC17A8, SLC1A6, SLC22A2, SLC22A8, SLC24A2, SLC25A21, SLC25A31, SLC25A42, SLC25A48, SLC26A8, SLC27A2, SLC27A6, SLC29A1, SLC30A10, SLC30A3, SLC30A8, SLC35A1, SLC35B1, SLC35F3, SLC35F4, SLC35G1, SLC38A8, SLC38A9, SLC39A12, SLC3A1, SLC43A2, SLC45A3, SLC4A7, SLC5A11, SLC5A12, SLC5A5, SLC60A1, SLC66A3, SLC6A11, SLC6A16, SLC6A20, SLC6A5, SLC6A7, SLC7A14, SLC7A7, SLC7A9, SLC8A1, SLC8A2, SLCO1A2, SLCO1B1, SLCO4A1, SLF1, SLIT3, SLN, SMAD1, SMC1B, SMC2, SMC3, SMKR1, SMPD3, SNAP91, SNAPC1, SNCAIP, SNCB, SNRPE, SNX24, SNX25, SNX5, SOCS2, SOHLH1, SOHLH2, SORCS1, SORCS3, SOST, SOSTDC1, SOX1, SOX13, SOX15, SOX30, SOX7, SPAG16, SPAG6, SPANXN2, SPANXN3, SPATA16, SPATA2, SPATA22, SPATA3, SPATA31F3, SPATA4, SPATA6L, SPATA9, SPDL1, SPDYC, SPECC1, SPINK2, SPINK5, SPINK8, SPMAP2, SPMIP2, SPMIP5, SPMIP9, SPO11, SPOCK1, SPOCK3, SPON1, SPSB4, SPTB, SQOR, SREK1IP1, SRRM4, SRSF12, SS18L2, SSMEM1, ST14, STAB2, STAG3, STIL, STK31, STK32B, STOML3, STOX1, STPG1, STPG2, STRA8, STRC, STX6, STX8, STXBP6, SUGCT, SULT2B1, SUSD3, SV2B, SVEP1, SVOPL, SYCE1, SYCE3, SYCP2, SYCP2L, SYCP3, SYN2, SYN3, SYNE1, SYNE2, SYNM, SYT1, SYT16, SYT17, SYT2, SYT9, SYTL2, SYTL3, TAC1, TACC2, TACC3, TACR3, TADA1, TADA2A, TAF12, TAF1A, TAF3, TAF4B, TAF5, TAFA4, TAFA5, TAMM41, TAOK3, TARBP1, TAT, TAX1BP1, TBC1D31, TBCC, TBP, TBPL1, TBPL2, TBX20, TBX5, TC2N, TCEANC, TCERG1L, TCF15, TCF7, TCL1A, TCL1B, TCOF1, TCP11, TDP1, TDRD1, TDRD15, TDRD5, TDRD6, TDRD7, TECTA, TEK, TENM2, TENT4A, TENT4B, TENT5B, TENT5C, TENT5D, TERB1, TERB2, TERT, TESC, TESMIN, TEX101, TEX14, TEX15, TEX19, TEX9, TFAP2B, TFAP2D, TFCP2L1, TGIF2LX, TGM7, TH, THAP1, THAP10, THEMIS, THOC3, THOC7, THRB, THRSP, THSD4, THSD7A, THYN1, TIAM1, TICRR, TIFA, TIGIT, TIMD4, TJAP1, TJP3, TLE2, TLE6, TLL1, TLN2, TLX2, TM2D3, TMC2, TMC3, TMC5, TMCC1, TMCC2, TMEFF2, TMEM108, TMEM109, TMEM126A, TMEM131L, TMEM132D, TMEM14A, TMEM14B, TMEM150A, TMEM150B, TMEM163, TMEM169, TMEM171, TMEM178B, TMEM179, TMEM232, TMEM252, TMEM266, TMEM40, TMEM51, TMEM60, TMEM61, TMEM69, TMEM74, TMEM80, TMEM82, TMOD1, TMOD2, TMPRSS15, TNN, TNNC1, TNNI1, TNNT2, TNRC6B, TOGARAM2, TOMM7, TOP2A, TOPAZ1, TOPORS, TOR2A, TOX, TP53TG3D, TP63, TPD52, TPH2, TPK1, TPM1, TPO, TPRG1, TPTE, TPX2, TRAFD1, TRAK1, TRARG1, TRHDE, TRIM33, TRIM36, TRIM42, TRIM50, TRIM59, TRIM6, TRIM60, TRIM61, TRIM62, TRIM71, TRIM77, TRIP13, TRMT11, TRMT112, TRMT44, TROAP, TRPA1, TRPC7, TRPV4, TRPV6, TSG101, TSGA10, TSPAN15, TSPAN16, TSPAN18, TSPAN5, TSPAN7, TSPEAR, TSTD2, TTC23L, TTC24, TTC29, TTC5, TTC6, TTF1, TTF2, TTK, TTLL9, TTYH2, TUBA1C, TUBA4A, TUBA4B, TUBAL3, TUBB8, TUBD1, TUBG1, TUBG2, TUBGCP3, TULP3, TWIST1, TXLNB, TXNDC17, TYMS, TYW1B, UBAC1, UBB, UBE2C, UBE2G1, UBE2Q2, UBE2T, UBE2U, UCHL1, UCMA, UGT2A1, UGT8, UHRF1, UHRF2, ULK4, UMODL1, UNC13C, UNC79, UNC93A, UNG, UNKL, UPB1, UPF3B, UPP2, USH2A, USP1, USP2, USP43, USP44, UTP14A, UTS2B, UXS1, VAV3, VIPR2, VPS72, VRK1, VRTN, VTCN1, VWA3A, VWA3B, VWA5A, WDCP, WDFY1, WDR20, WDR41, WDR49, WDR53, WDR62, WDR72, WDR75, WDR76, WDR87, WDR93, WEE2, WFDC10A, WFDC2, WFDC8, WIF1, WIPF2, WRAP73, WSCD1, WSCD2, WWOX, XCR1, XIRP2, XKR9, YARS2, YBX2, YEATS4, YPEL1, YPEL5, YTHDF1, ZAR1, ZAR1L, ZBBX, ZBTB2, ZBTB39, ZBTB43, ZBTB49, ZBTB8B, ZC3H18, ZC3H8, ZCCHC2, ZCCHC7, ZCRB1, ZCWPW1, ZCWPW2, ZDHHC7, ZFAND2A, ZFP69, ZFP82, ZFPM2, ZFR2, ZFYVE21, ZHX1-C8orf76, ZHX3, ZIC2, ZIC3, ZIK1, ZIM2, ZMYND12, ZMYND8, ZNF136, ZNF143, ZNF155, ZNF200, ZNF214, ZNF215, ZNF256, ZNF267, ZNF280B, ZNF280C, ZNF3, ZNF385D, ZNF397, ZNF407, ZNF425, ZNF438, ZNF443, ZNF449, ZNF461, ZNF483, ZNF501, ZNF502, ZNF530, ZNF534, ZNF540, ZNF556, ZNF560, ZNF570, ZNF574, ZNF610, ZNF618, ZNF648, ZNF652, ZNF677, ZNF682, ZNF689, ZNF695, ZNF716, ZNF732, ZNF738, ZNF77, ZNF772, ZNF799, ZNF804B, ZNF805, ZNF821, ZNF835, ZNF892, ZNF90, ZNF93, ZNHIT3, ZP1, ZP2, ZP3, ZP4, ZPBP, ZPBP2, ZPLD1, ZSCAN2, ZSCAN21, ZSWIM2, ZSWIM3, ZSWIM7, ZWINT, ZYG11A
